Paper: PMC7396661 (part 1 of 2)
Gene lists read by software from the paper's tables and supplementary files (Rummagene). Names were converted to human gene symbols, whatever the organism studied; row order is not kept.

Column: Table_1.XLS-Wurambach_liver-Gene_symbol
Caption: Roessler liver, Roessler liver 2, and Wurmbach liver, respectively (Figures 1A–D, Table 1, and **Supplementary Tables S1**)  The DEGs identified in each dataset  Click here for additional data file
Genes (1562): AACS, AADAT, AAK1, ABAT, ABCA6, ABCA8, ABCC10, ABCC4, ABCC5, ABCC9, ABCD3, ABCF2, ABCG2, ABCG8, ABHD15, ABHD2, ABHD5, ABHD6, ABL2, ACAA1, ACAA2, ACACB, ACADL, ACADS, ACADSB, ACAT1, ACKR5, ACLY, ACMSD, ACOX2, ACP4, ACSL1, ACSL4, ACSM3, ACSM5, ACTR3C, ACVR1C, ADA, ADAMDEC1, ADAMTS1, ADAMTS13, ADAMTSL3, ADAR, ADCY1, ADGRA3, ADGRG6, ADGRG7, ADGRV1, ADH1B, ADH4, ADH6, ADIRF, ADK, ADORA3, ADRA1A, ADSS1, AGL, AGO2, AGPAT1, AGPAT2, AGRN, AGTR1, AGXT, AGXT2, AHNAK, AIG1, AKAP9, AKR1B10, AKR1C3, AKR1D1, AKR7A3, ALB, ALDH2, ALDH6A1, ALDH8A1, ALDOA, ALDOB, ALKBH7, ALMS1, ALPL, AMDHD1, AMN, ANG, ANGEL2, ANGPT1, ANGPTL1, ANGPTL3, ANGPTL6, ANK3, ANKRD27, ANKRD29, ANKRD35, ANKRD36B, ANKRD55, ANKS6, ANLN, ANO10, ANPEP, ANTXR2, ANXA10, ANXA2, ANXA3, AOC1, AOX1, AP3M2, APOA4, APOA5, APOB, APOBEC3B, APOF, APOH, AQP3, ARG1, ARHGAP10, ARHGAP20, ARHGEF26, ARHGEF3, ARID4B, ARK2C, ARLN, ARMC1, ARMC6, ARSD, ART4, ASAP1, ASAP2, ASCL1, ASH1L, ASL, ASPA, ASPG, ASPH, ASPM, ASPN, ASS1, ASXL2, ATAD2, ATF3, ATF5, ATF6, ATP11C, ATP1B1, ATP1B3, ATP5F1C, ATP6AP1, ATP6V1C1, ATP6V1H, ATXN1, AURKA, AVPR1A, AXL, AZGP1, B3GALNT2, B3GNT2, BAMBI, BARD1, BASP1, BBLN, BBOX1, BBX, BCAT1, BCCIP, BCHE, BCKDHB, BCL2L10, BCO2, BDH1, BDH2, BHLHE40, BICC1, BIRC5, BLM, BLOC1S3, BLVRA, BMPER, BORA, BSG, BTN2A1, BUB1, BUB1B, BUB3, C11orf71, C11orf96, C12orf75, C1QTNF1, C1R, C1RL, C1S, C1orf162, C1orf198, C2, C21orf91, C6, C6orf136, C7, C8A, C8B, C8orf33, C8orf76, C9, C9orf72, CA12, CA2, CACNB2, CACYBP, CADM1, CAMSAP2, CAP2, CAPN3, CASK, CAT, CBFA2T2, CBLN3, CBR4, CBS, CCAR1, CCBE1, CCDC102B, CCDC196, CCDC198, CCDC3, CCDC34, CCDC71L, CCDC86, CCDC93, CCL18, CCL2, CCL20, CCL23, CCL4, CCN1, CCNA2, CCNB1, CCNB2, CCNE2, CCR1, CCT6A, CD109, CD14, CD163, CD1D, CD2, CD200, CD300A, CD34, CD4, CD52, CD5L, CDA, CDC20, CDC25C, CDC37L1, CDC50A, CDC7, CDCA3, CDCA5, CDH1, CDH11, CDH19, CDHR2, CDK1, CDK16, CDK6, CDKN2A, CDKN2B, CDKN2C, CDKN3, CELF6, CENPE, CENPF, CENPK, CENPL, CENPU, CENPW, CEP152, CEP350, CEP41, CEP55, CEP68, CEP83, CETP, CFI, CFL2, CFP, CH25H, CHD1L, CHD7, CHML, CHPT1, CHST11, CHST4, CHST7, CIDEB, CITED2, CKAP2, CKAP2L, CKAP4, CKS2, CLDN1, CLEC1B, CLEC2B, CLEC4G, CLEC4M, CLEC7A, CLIC4, CLIP4, CLN8, CLRN3, CLTRN, CLU, CLYBL, CNDP1, CNGA1, CNIH4, CNOT4, CNOT6, CNTLN, CNTN3, CNTN4, COA6, COBLL1, COG2, COL15A1, COL1A1, COL1A2, COL4A1, COL4A2, COL5A2, COL8A1, COLEC10, COLEC11, COMT, COX20, COX7B2, CP, CPD, CPEB3, CPED1, CPN1, CPN2, CPSF6, CR1, CRHBP, CRIPT, CS, CSAD, CSPP1, CSRNP1, CTBS, CTHRC1, CTNNA3, CTPS2, CTSA, CTSB, CTSC, CUX1, CX3CR1, CXCL10, CXCL12, CXCL14, CXCL2, CXCR2, CYP1A2, CYP26A1, CYP2A6, CYP2A7, CYP2B6, CYP2C18, CYP2C19, CYP2C8, CYP2C9, CYP39A1, CYP4A11, CYP4F12, CYP4F2, CYP4F3, CYP4V2, CYP8B1, CYRIB, CYTH2, DAB1, DACH1, DAO, DBH, DBT, DCAF11, DCAF13, DCDC2, DCLRE1C, DCN, DCTD, DCTN5, DCUN1D3, DCXR, DDAH1, DDX39A, DEPDC1, DEPDC1B, DEPDC7, DESI2, DGAT2, DGKH, DGKQ, DHODH, DIAPH3, DIP2C, DIRAS3, DLG5, DLGAP5, DMGDH, DNAH14, DNAJB6, DNAJB9, DNAJC12, DNAJC22, DNAJC3, DNAJC6, DNALI1, DNASE1L3, DNMT3A, DOCK9, DONSON, DORIP1, DPF3, DPT, DRC8, DSCC1, DSE, DSEL, DSTYK, DTL, DTNA, DUSP1, DUT, DVL3, DYNC1H1, DYNLT5, DYRK2, E2F3, E2F8, EBF1, ECHDC2, ECM1, ECM2, ECT2, EDEM1, EDIL3, EDNRB, EFNA4, EGR1, EGR2, EGR3, EHD3, EHD4, EHMT2, EIF3H, ELOVL2, EML6, ENAH, ENO3, ENPEP, ENPP1, ENTPD1, EPAS1, EPB41L4B, EPB41L5, EPHA2, EPHX2, EPO, EPOR, EPSTI1, ERICH1, ERLIN1, ERMP1, ESR1, ETFDH, ETS2, EVA1A, EXOSC4, EXPH5, EZH2, F11, F8, F9, FABP1, FAH, FAHD2A, FAIM, FAM110C, FAM13A, FAM13C, FAM149A, FAM151A, FAM169A, FAM219B, FAM229B, FAM3B, FAM50A, FAM9B, FANCC, FANCD2, FANCG, FANCI, FAT1, FAXDC2, FBP1, FBXO32, FCGR2B, FCGR2C, FCGR3B, FCN2, FCN3, FERMT2, FEZ1, FGA, FGD4, FGF13, FHL1, FIGN, FIGNL1, FITM1, FLRT3, FLVCR1, FNBP4, FNDC4, FNIP2, FOS, FOSB, FOXK2, FOXM1, FOXP1, FOXP2, FPR1, FREM2, FRMD3, FTCD, FTH1, FXYD1, FYB2, FYN, FZD6, FZD7, G0S2, GADD45B, GADD45G, GALC, GALNT10, GASK1A, GATA4, GATD3, GATM, GBA3, GCDH, GCGR, GCH1, GCHFR, GCKR, GDI1, GFRA1, GGPS1, GGT5, GHR, GINS1, GIPC2, GJB2, GJC1, GLA, GLMP, GLS, GLS2, GLT1D1, GLUD2, GLUL, GLYAT, GLYCTK, GM2A, GMNN, GNA14, GNAL, GNAO1, GNE, GNMT, GNPAT, GOLGA8A, GOLM1, GOLPH3L, GON4L, GPATCH2, GPATCH4, GPC3, GPD1, GPD1L, GPHN, GPM6A, GPR158, GPR180, GPR65, GPRC5B, GRAMD1A, GRAMD1C, GRB14, GREB1, GREM2, GRHPR, GRIA3, GRK3, GSN, GSPT2, GSTA4, GSTZ1, GTSE1, GYG2, GYS2, H1-2, H2AX, HAAO, HABP2, HADH, HAMP, HAO1, HAO2, HARS2, HAUS3, HBB, HBD, HCAR3, HDAC11, HEATR1, HELLS, HERC6, HEXA, HEY1, HEY2, HGF, HGFAC, HGH1, HHIP, HIBCH, HIC2, HIPK3, HJURP, HKDC1, HLA-A, HLA-F, HMGA1, HMGB2, HMGCL, HMGCS1, HMGN4, HMGN5, HMMR, HMOX1, HNRNPC, HNRNPU, HOGA1, HOMER1, HOOK1, HOXA13, HOXA3, HOXD4, HPGD, HPS5, HPX, HRCT1, HS3ST3B1, HSD17B14, HSD17B2, HSD17B3, HSD17B6, HSP90AB1, HSPA4, HSPB1, HSPH1, HTATIP2, ID1, ID2, IDI1, IDNK, IDO2, IER2, IFI27, IFI44, IFI6, IFIT3, IFNAR1, IFT81, IGF1, IGF2BP2, IGF2BP3, IGFALS, IGFBP3, IGFBP4, IGSF3, IGSF9, IL13RA1, IL13RA2, IL17RC, IL1B, IL1RAP, IL32, IL33, IL33R, IL6ST, ILF3, IMPACT, INHBC, INHBE, INMT, INO80D, INPP5F, INTS10, INTS8, IQGAP3, IRAK1, IRS1, IRX3, ISG15, ISM1, ITCH, ITGA2, ITGA6, ITGA9, ITGB3BP, ITGBL1, ITIH1, ITIH4, ITLN1, IVD, IYD, JADE2, JAKMIP2, JCAD, JPT1, JUN, JUNB, KALRN, KAZN, KBTBD11, KCND3, KCNK5, KCNMA1, KCNN2, KDM4C, KDM5B, KDM8, KHDC4, KHK, KIF11, KIF14, KIF18B, KIF20A, KIF2A, KIF2C, KIF4A, KLF11, KLF4, KLF6, KLHL15, KLHL21, KLHL23, KLKB1, KLRF1, KMO, KNG1, KNL1, KNTC1, KPNA2, KRT23, KRTCAP2, KYNU, LAMA4, LAMC1, LAMP3, LARP1, LARP1B, LARP6, LBR, LCAT, LCN2, LDB2, LDHD, LEF1, LENG8, LGALS3, LGALS3BP, LGI1, LHX2, LIFR, LIG3, LILRA2, LILRA5, LILRB5, LIPC, LIPG, LMAN1, LMNA, LNPEP, LOX, LOXL2, LPA, LPCAT1, LPL, LRG1, LRP11, LRRC1, LRRC28, LRRC69, LRRK2, LRRN3, LSM11, LTBP2, LY6E, LYVE1, LYZ, MACROH2A2, MAD2L1, MAF1, MAGED2, MAGEH1, MAN1A1, MAN1C1, MANEAL, MAOA, MAP1B, MAP2, MAP2K1, MAP4K4, MARCKS, MARCO, MASP1, MASP2, MAT1A, MAT2A, MATR3, MBNL2, MCC, MCEE, MCL1, MCM3, MCM4, MCM5, MCM6, MCM7, MCM8, MDK, MDM4, MED12, MELK, MEP1B, MFAP3L, MFSD2A, MFSD6, MGLL, MICAL1, MICB, MICU3, MID1, MIS18BP1, MKI67, MLYCD, MMAA, MME, MMRN1, MMUT, MND1, MNDA, MOB3B, MOCOS, MOGAT2, MPC1, MPDU1, MPDZ, MPP7, MPPED1, MPPED2, MRAP2, MRC1, MRO, MROH2A, MRPS21, MS4A6A, MS4A7, MSH2, MSI2, MSRA, MST1, MT1E, MT1F, MT1G, MT1H, MT1HL1, MT1M, MT1X, MT2A, MTERF3, MTFR2, MTHFD2L, MTR, MUC13, MX1, MYBL1, MYEF2, MYO10, MYO5A, N4BP2L1, NAA25, NAA40, NAAA, NAMPT, NAP1L1, NAP1L5, NAT1, NAT2, NAV1, NAV3, NBR1, NCAPD2, NCAPG, NCAPH, NCOA2, NCOA3, NCOR1, NDC80, NDE1, NDFIP2, NDRG1, NDRG2, NDRG3, NECAB3, NECTIN3, NEDD4L, NEK2, NEK3, NEU1, NEU4, NFIA, NFKBIZ, NFYA, NHSL1, NHSL3, NIPAL2, NMD3, NMRK1, NNMT, NOTCH3, NPC1, NPC1L1, NPM1, NPNT, NPR3, NPY1R, NQO1, NR0B2, NR1H4, NR1I2, NR3C2, NR4A1, NR4A2, NR4A3, NRBF2, NRCAM, NRG1, NRXN3, NSD2, NSMAF, NSMCE2, NTAQ1, NTF3, NTN4, NUF2, NUP133, NUSAP1, OAS1, OAS2, OAS3, OBSL1, OGA, OIP5, OIT3, OLFML2B, OLFML3, ONECUT2, OSBPL3, OSBPL6, OSGIN1, OTUD6B, P2RY12, P2RY13, PABIR2, PABPC1, PABPC3, PABPN1, PACC1, PAIP2B, PALLD, PALM2AKAP2, PALM3, PAMR1, PAPSS2, PAQR9, PARD3B, PARP12, PARPBP, PARVB, PBK, PBLD, PBXIP1, PCDH9, PCK1, PCLAF, PCNA, PCOLCE, PDCD2, PDCD5, PDE11A, PDE2A, PDE4DIP, PDE7A, PDE7B, PDGFA, PDGFC, PDK1, PDK4, PDLIM5, PDZK1, PDZK1IP1, PEAK1, PECAM1, PECR, PEG10, PEMT, PER2, PEX11G, PEX6, PGCKA1, PGLYRP2, PGM1, PGP, PGRMC1, PHF20L1, PHGDH, PHLDA1, PHLDB2, PHYHD1, PHYHIPL, PID1, PIGC, PIK3AP1, PIK3C2G, PITPNM3, PKD2, PLA2G4C, PLAAT3, PLAC8, PLAG1, PLAUR, PLCB1, PLCG1, PLD1, PLEK2, PLEKHA8, PLG, PLGLB2, PLIN1, PLIN2, PLP2, PLPBP, PLPP3, PLPP5, PLPPR1, PLSCR4, PLVAP, PLXNC1, PNP, PNPLA4, PODXL, POGK, POLA1, POLRMT, PON1, PON3, PPAT, PPBP, PPDPF, PPFIBP1, PPID, PPL, PPM1K, PPOX, PPP1R1A, PPP1R3B, PRAG1, PRC1, PRCC, PRG4, PRKAA2, PRKAB1, PRKAG2, PRKAR2B, PRKD2, PRKDC, PRODH2, PROK2, PROM1, PROS1, PROZ, PRR11, PRRC2C, PRRG4, PRUNE1, PRXL2B, PSAT1, PSMD4, PSMG3, PSPH, PSRC1, PTGFRN, PTGR3, PTGS2, PTH1R, PTK2, PTPN14, PTPRB, PTPRD, PTPRG, PTPRH, PTPRS, PTS, PTTG1, PUS7, PWWP3B, PXDC1, PXMP2, PZP, QDPR, RAB11FIP4, RAB17, RAB27A, RAB27B, RAB3B, RACGAP1, RAD51AP1, RAMP3, RAP2A, RARRES1, RASAL2, RASSF4, RB1CC1, RBIS, RBM12B, RBM15, RBM24, RBMS3, RBP5, RBP7, RCAN1, RCAN3, RCC2, RCL1, RCN2, RDH12, RDH16, REEP3, RETREG1, RFC4, RFLNB, RFX5, RGCC, RGS10, RGS5, RGS7, RHBDF2, RHEB, RHNO1, RHOB, RIDA, RIPK2, RIPOR3, RMDN2, RMI2, RNASE4, RNASEH2A, RND3, RNF125, RNF157, RNF213, RNF44, RO60, ROBO1, RP9, RPL31, RPP40, RPRD2, RPS6KA3, RRAGD, RRM2, RRM2B, RRP15, RRS1, RSPO3, RTL6, RTN1, RTP3, RUSC1, RWDD2B, RXRA, S100A12, S100A8, S100A9, SAC3D1, SACK1D, SACK1H, SACS, SAE1, SAMD12, SAMD5, SAMD9L, SARDH, SATB2, SBNO1, SC5D, SCG5, SCRIB, SEC14L4, SELE, SEMA3G, SEMA5A, SEMA6D, SEPSECS, SERPINA10, SERPINA4, SERPINE1, SESTD1, SETDB1, SF3B4, SFN, SGO2, SGPP1, SHBG, SHCBP1, SIGIRR, SIK1, SINHCAF, SIPA1L2, SIX1, SKAP1, SLAIN1, SLAMF8, SLC16A10, SLC16A2, SLC16A4, SLC17A2, SLC17A3, SLC19A3, SLC1A1, SLC1A3, SLC22A1, SLC22A5, SLC22A7, SLC25A20, SLC25A25, SLC25A37, SLC25A47, SLC26A2, SLC27A2, SLC27A5, SLC28A1, SLC31A1, SLC35A3, SLC35D1, SLC37A4, SLC38A1, SLC38A4, SLC38A6, SLC38A9, SLC39A10, SLC39A14, SLC39A5, SLC39A8, SLC3A1, SLC41A2, SLC43A3, SLC44A1, SLC44A3, SLC46A3, SLC4A4, SLC51B, SLC52A2, SLC6A12, SLC6A13, SLC6A16, SLC7A11, SLC7A2, SLC7A6, SLC9A6, SLC9B2, SLCO1A2, SLCO1B3, SLCO2A1, SLCO2B1, SLCO4C1, SMAD9, SMARCA2, SMARCA4, SMARCC1, SMG7, SMIM14, SMIM19, SMIM24, SMOC2, SMPX, SMURF2, SMYD2, SMYD3, SNX27, SOCS2, SOCS3, SORL1, SORT1, SOS1, SOWAHA, SOX13, SOX4, SOX9, SPAG4, SPART, SPATS2, SPC25, SPDL1, SPINK1, SPP1, SPRY2, SPRYD4, SPSB1, SPTAN1, SQLE, SQSTM1, SRD5A1, SRD5A2, SREBF1, SRGN, SRPRA, SRPX, SRXN1, SSUH2, ST3GAL6, ST6GAL1, ST6GAL2, STAB2, STAMBPL1, STARD5, STAT1, STAU2, STC1, STEAP3, STEAP4, STIL, STIP1, STK39, STMN1, STRN, STX11, STX6, STXBP6, SUCLG2, SUCNR1, SUCO, SULT1A1, SULT1A2, SULT1B1, SULT1C2, SULT1E1, SYNJ2, SYTL5, TAB2, TACSTD2, TAF1A, TAP1, TAP2, TARBP1, TAT, TBC1D31, TBCE, TBX15, TCHP, TCIM, TDO2, TDRD7, TDRKH, TEAD2, TEFM, TEK, TENM1, TERF1, TESC, TET3, TFPI2, TFR2, TGFA, TGFBR1, TGFBR3, THBS1, THEM4, THOC2, THRSP, THY1, TIGD1, TIGD2, TIGD7, TIMD4, TIPRL, TK1, TKFC, TKT, TLCD1, TLCD4, TLN2, TLR3, TLR4, TM6SF2, TMEM106C, TMEM220, TMEM245, TMEM267, TMEM37, TMEM45A, TMEM47, TMEM53, TMEM64, TMEM68, TMEM98, TMPO, TMPRSS6, TNFRSF10D, TNFRSF21, TNFSF15, TNFSF4, TNPO1, TOMM40L, TOP1MT, TOP2A, TOP6BL, TOR1AIP2, TP53BP2, TP53I3, TPD52L1, TPM2, TPMT, TPPP2, TPR, TPST1, TPX2, TRAF5, TRIB1, TRIM11, TRIM16, TRIM31, TRIM52, TRIM6, TRIM69, TRIM71, TRIP13, TRMT13, TRMT6, TRPM8, TSLP, TSPAN12, TSPAN7, TSPYL5, TTC13, TTC36, TTK, TTL, TTLL4, TTPAL, TTR, TUBE1, TUFT1, TULP3, TUSC1, TXNRD1, TYMS, UBAP2, UBAP2L, UBE2A, UBE2C, UBE2S, UBE2T, UBN2, UBQLN4, UBR5, UBXN8, UGP2, UHRF1, UPB1, UPF3B, UQCR10, UROC1, USP21, UTP14A, UXS1, VAMP1, VARS1, VASH2, VCPIP1, VGLL4, VIPR1, VIRMA, VKORC1, VNN1, VPS13B, VPS45, VRK1, VSIG10L, VSIG4, VWF, WASF3, WASHC5, WDFY2, WDR72, WNK1, WWC3, XDH, XPO1, XPO5, XPR1, YWHAZ, ZBED3, ZBTB21, ZBTB33, ZBTB37, ZBTB41, ZC3H3, ZC3HAV1, ZCCHC24, ZDHHC2, ZFP1, ZFP36, ZFP62, ZG16, ZGPAT, ZIC2, ZNF165, ZNF207, ZNF226, ZNF260, ZNF302, ZNF318, ZNF385B, ZNF398, ZNF532, ZNF544, ZNF605, ZNF618, ZNF623, ZNF704, ZNF738, ZNF746, ZNF827, ZNF862, ZSWIM5, ZWINT

Column: Table_1.XLS-Roessler_liver-Gene_symbol
Caption: Roessler liver, Roessler liver 2, and Wurmbach liver, respectively (Figures 1A–D, Table 1, and **Supplementary Tables S1**)  The DEGs identified in each dataset  Click here for additional data file
Genes (1136): A2M, AADAC, AASS, ABAT, ABCA6, ABCA8, ABCB11, ABCB4, ABCG2, ABCG5, ABHD2, ABHD6, ABLIM3, ACAA1, ACAA2, ACACA, ACACB, ACADL, ACADM, ACADS, ACADSB, ACAT1, ACBD3, ACBD4, ACKR3, ACLY, ACOX1, ACOX2, ACSL1, ACSL4, ACSL5, ACSM3, ACSM5, ACTL6A, ACTR2, ADAM9, ADCY1, ADGRA3, ADGRG6, ADH1A, ADH1B, ADH1C, ADH6, ADI1, ADIRF, ADK, ADNP, ADRA1A, AFM, AFP, AGFG1, AGL, AGMAT, AGR2, AGRN, AGTR1, AGXT, AHSG, AKR1B10, AKR1C3, AKR1C4, AKR1D1, AKR7A3, ALAD, ALAS1, ALB, ALDH1B1, ALDH1L1, ALDH2, ALDH4A1, ALDH5A1, ALDH6A1, ALDH8A1, ALDOA, ALDOB, AMMECR1, ANG, ANGPTL3, ANK3, ANKRD27, ANO1, ANP32E, ANXA10, ANXA2, AOX1, APCS, APOA1, APOBEC3B, APOC3, APOF, APOL1, AQP9, AR, ARG1, ARHGEF2, ARID4B, ARMC1, ASAP1, ASGR1, ASGR2, ASL, ASNS, ASPA, ASPH, ASPM, ASPN, ASS1, ATAD2, ATF3, ATF5, ATM, ATP1A1, ATP1B3, ATP2A2, ATP6V1C1, ATR, AURKA, AUTS2, AVPI1, AZGP1, AZIN1, BAAT, BAG2, BARD1, BBLN, BBOX1, BCAM, BCHE, BCKDHB, BDH1, BDH2, BHMT, BHMT2, BICC1, BIRC5, BMP2, BSG, BTBD3, BTG3, BUB1, BUB1B, C1QTNF1, C1R, C1RL, C1S, C4BPA, C6, C7, C8A, C8B, C8G, C8orf33, C9, CA12, CA2, CA5A, CACYBP, CAMSAP2, CAP2, CAPG, CAPN2, CAPN3, CAPRIN1, CARM1, CAT, CBR4, CBS, CBX1, CCDC69, CCL16, CCL19, CCL20, CCN1, CCNB1, CCNB2, CCNE1, CCNE2, CCT5, CCT6A, CD14, CD163, CD1D, CD24, CD58, CD5L, CD81, CDA, CDC14B, CDC20, CDC25B, CDC37L1, CDC7, CDHR2, CDHR5, CDK1, CDK4, CDKN2A, CDKN2C, CDKN3, CDO1, CEBPG, CENPE, CENPF, CENPM, CENPU, CES2, CETP, CFB, CFH, CFHR2, CFHR4, CFHR5, CFI, CFP, CHD1L, CHD7, CHI3L1, CIDEB, CISH, CKAP2, CKAP4, CKS1B, CKS2, CLEC1B, CLEC4M, CLGN, CLIC1, CLU, CNIH4, CNOT3, CNOT6, CNPY2, COBLL1, COCH, COG2, COL15A1, COL1A1, COL1A2, COL2A1, COL4A1, COL4A2, COL5A2, COLEC11, COMT, COPE, CP, CPB2, CPD, CPEB3, CPN1, CPN2, CPS1, CPSF6, CPT2, CRHBP, CRYL1, CSAD, CSE1L, CSNK1D, CSTB, CTBS, CTH, CTNNA1, CTSA, CTSO, CUX2, CXCL12, CXCL14, CXCL2, CYB5A, CYFIP2, CYP1A1, CYP1A2, CYP26A1, CYP27A1, CYP2A6, CYP2A7, CYP2B6, CYP2C18, CYP2C19, CYP2C8, CYP2C9, CYP2E1, CYP2J2, CYP39A1, CYP3A4, CYP3A43, CYP3A5, CYP3A7-CYP3A51P, CYP4A11, CYP4F2, CYP4F3, DAO, DBF4, DBH, DBN1, DCAF11, DCK, DCN, DCXR, DDAH2, DDX39A, DDX41, DEGS1, DESI2, DHCR7, DHODH, DHRS1, DHTKD1, DKK1, DLC1, DLG5, DLGAP5, DLK1, DMD, DNAJC12, DNAJC6, DNAJC9, DNASE1L3, DNMT1, DONSON, DPT, DPYS, DTL, DUSP1, DUSP10, DUSP12, DUSP9, DVL3, DYNC1H1, DYNLRB1, E2F3, ECHDC2, ECHDC3, ECHS1, ECM1, ECM2, ECT2, EDNRB, EEF1E1, EFHD1, EGR1, EGR2, EHD3, EHHADH, EHMT2, EIF5, EIF5A, ELF3, ELOVL2, ENAH, ENO3, ENPEP, ENPP1, ENPP2, EPB41L4B, EPCAM, EPHX2, EPRS1, EPS8L3, ERLIN1, ESR1, ETFDH, ETNK2, ETNPPL, ETS2, EXPH5, EZH2, F11, F12, F13B, F2, F7, F8, F9, FABP1, FABP5, FAH, FAHD2A, FAIM, FAM13A, FAM149A, FAM222B, FAM50A, FASN, FAT1, FAXDC2, FBLN5, FBP1, FCGR2B, FCN2, FCN3, FDPS, FEN1, FERMT2, FETUB, FGA, FGB, FGF21, FGFR4, FGL1, FMO1, FMO2, FMO3, FMO4, FNBP1L, FNDC4, FOS, FOSB, FOXM1, FOXO1, FTCD, FXN, FXYD1, FYN, G0S2, G6PC1, G6PD, GABARAPL1, GADD45A, GADD45B, GADD45G, GAL3ST1, GATAD1, GATD3, GBA3, GBP1, GBP2, GCDH, GCGR, GCH1, GCHFR, GCKR, GDF15, GGT5, GHR, GINS1, GK, GLA, GLDC, GLRX, GLS, GLS2, GLUD1, GLUD2, GLYAT, GMFB, GMNN, GNB1, GNE, GNL3L, GNMT, GNPAT, GOLM1, GOLPH3L, GOT1, GOT2, GPC3, GPD1, GPHN, GPLD1, GPM6A, GPT, GPX7, GRAMD1C, GREM2, GRHPR, GRN, GSTA1, GSTM1, GSTM2, GSTZ1, GTPBP2, GTPBP4, GTSE1, GYS2, H2AX, H2AZ1, HAAO, HABP2, HADH, HAGH, HAL, HAMP, HAO1, HAO2, HAUS3, HBB, HEATR1, HEY1, HGD, HGF, HGFAC, HGS, HIBCH, HIC2, HJURP, HLF, HLTF, HMGA1, HMGB2, HMGCL, HMGCS2, HMGN4, HMGXB4, HMMR, HNRNPUL1, HOMER1, HP, HPD, HPGD, HPR, HPX, HRG, HS2ST1, HSD11B1, HSD17B2, HSD17B6, HSP90AB1, HSPA4, HSPB1, HYAL1, ID1, ID2, IDUA, IER2, IFITM1, IGF1, IGF2BP2, IGF2BP3, IGFALS, IGFBP1, IGFBP3, IGFBP4, IGSF3, IL13RA2, IL1RAP, IL1RN, ILF2, IMPDH2, INAVA, INSIG1, INTS8, IPO9, IRAK1, IRF8, ISG20L2, ISOC1, ITGA6, ITGB1BP1, ITGB3BP, ITIH1, ITIH4, ITPR2, IVD, IVNS1ABP, JCHAIN, JPT1, JUNB, KAZN, KBTBD11, KCND3, KCNJ8, KCNMA1, KCNN2, KDELR3, KDM8, KHDC4, KHK, KIF14, KIF18B, KIF20A, KIF2C, KIF4A, KLF12, KLF9, KLHL2, KLKB1, KMO, KNG1, KNTC1, KPNA2, KRT23, KYNU, LAMB1, LAMC1, LAP3, LAPTM4B, LARP1, LBR, LCAT, LCN2, LECT2, LGALS3, LIME1, LIMK2, LIPC, LIPG, LMNA, LPA, LPCAT1, LPGAT1, LRP10, LRRC1, LUM, LY6E, LYRM1, LYRM4, LYVE1, LYZ, MACROD1, MACROH2A1, MACROH2A2, MAD2L1, MAFB, MAGEA6, MAN1C1, MAOA, MAP4K4, MAPRE1, MARCKS, MARCKSL1, MARCO, MARK4, MASP2, MAT1A, MBL2, MCAM, MCM2, MCM3, MCM4, MCM5, MCM6, MCM7, MDK, MEA1, MELK, MEP1A, METTL5, MFAP3L, MGLL, MID1IP1, MIF, MKI67, MLLT11, MLYCD, MMD, MME, MMP11, MMP12, MMP9, MMUT, MOCOS, MORC2, MPC1, MPDZ, MPZL1, MRC1, MRPL13, MRPL42, MRPL9, MS4A6A, MSRA, MST1, MT1E, MT1F, MT1G, MT1H, MT1HL1, MT1M, MT1X, MT2A, MTDH, MTHFD1, MTR, MTTP, MUC13, MXRA5, MYH4, MYL6B, MYO10, MYO1B, MYO5C, MYO6, MYRIP, N4BP2L1, NAA35, NAAA, NAMPT, NAP1L1, NARF, NAT1, NAT2, NAV3, NCAPG, NCF2, NDC80, NDRG1, NDRG2, NEB, NECAB3, NEDD4L, NEK2, NEMP1, NEU1, NME1, NMRK1, NOAZFP, NOL7, NOTCH3, NPC1, NPM1, NPY1R, NQO1, NQO2, NR1I2, NR1I3, NR3C2, NR4A1, NR4A2, NRAS, NREP, NSD2, NSUN5, NSUN6, NT5DC2, NTAQ1, NUDT3, NUP107, NUP205, NUP37, NUP62, NUSAP1, OAT, OGDHL, OLA1, OLFML3, ORM1, OTC, P2RX4, PABPC1, PAFAH1B3, PAIP2B, PAMR1, PAPSS2, PARP12, PBK, PBLD, PCCB, PCK1, PCK2, PCLAF, PCNA, PCOLCE, PCOLCE2, PCTP, PCYOX1, PDGFC, PDGFRA, PDK4, PDLIM5, PDZK1IP1, PEA15, PEG10, PEMT, PFDN4, PFKFB1, PGM1, PHIP, PHLDA1, PHLDA2, PID1, PIEZO2, PIGC, PIGV, PIK3R1, PINK1, PIPOX, PKM, PLA1A, PLA2G2A, PLAAT3, PLAAT4, PLAC8, PLCB1, PLEKHA1, PLG, PLIN1, PLOD3, PLP2, PLPP3, PLSCR4, PLVAP, PLXNA1, PLXNC1, PNMA1, PNPLA3, PODXL, POGK, POLD1, POLR2K, POLR3C, PON1, PON3, PPARGC1A, PPFIBP1, PPP1R1A, PPP4R1, PRC1, PRCC, PRG4, PRIM1, PRKD2, PRKDC, PRODH2, PROS1, PROZ, PRRC2A, PRRC2C, PSAT1, PSD3, PSMC4, PSMD14, PSMD4, PSME3, PSPH, PTGIS, PTH1R, PTK2, PTPRC, PTTG1, PUF60, PUS7, PXMP2, PZP, QDPR, RAB14, RAB17, RAB26, RABIF, RACGAP1, RAD21, RAD51AP1, RALA, RAN, RBBP8, RBCK1, RBL2, RBM12, RBM3, RBM42, RBP1, RBP4, RCAN1, RCL1, RCN2, RDH16, RETREG1, RFC4, RFX5, RFXANK, RGN, RGS5, RHOB, RIDA, RNASE4, RNASEH2A, RND3, RNF125, RNF187, RO60, ROBO1, RPRD2, RPS21, RRAGD, RRM2, RRP15, RUNDC3B, RUSC1, S100A10, S100A11, S100A6, S100P, SAC3D1, SAE1, SARDH, SAT1, SATB1, SCAMP3, SCD, SCP2, SCRIB, SDHB, SDS, SEC14L2, SELENBP1, SERPINA10, SERPINA3, SERPINA4, SERPINA7, SERPINC1, SERPINE2, SERPINF2, SERPING1, SERPINI1, SETDB1, SF3A2, SF3B4, SFN, SGCE, SHBG, SHC1, SHFL, SIGIRR, SIK1, SIRT5, SKAP1, SLBP, SLC10A1, SLC16A1, SLC16A2, SLC17A2, SLC17A3, SLC1A1, SLC1A2, SLC1A4, SLC22A1, SLC22A7, SLC23A2, SLC25A15, SLC25A20, SLC25A37, SLC26A2, SLC27A2, SLC27A5, SLC2A2, SLC31A2, SLC35D1, SLC38A1, SLC38A2, SLC38A4, SLC39A14, SLC39A4, SLC39A8, SLC46A3, SLC47A1, SLC4A4, SLC66A2, SLC6A1, SLC6A12, SLC6A13, SLC6A16, SLC6A8, SLCO1B1, SLCO1B3, SLCO2B1, SMAD6, SMARCA2, SMARCA4, SMARCB1, SMARCC1, SMC4, SMURF2, SMYD2, SMYD3, SNRPA, SNRPB, SNRPD1, SNRPD2, SNRPE, SOCS2, SORD, SORL1, SOX4, SOX9, SPAG5, SPATS2, SPINK1, SPP1, SPP2, SPTAN1, SQLE, SQSTM1, SRD5A1, SRD5A2, SRGN, SRI, SRM, SRP72, SRPX, SSR2, ST3GAL6, ST6GAL1, STAB2, STARD5, STAT1, STEAP1, STEAP3, STIL, STIP1, STK17A, STK39, STMN1, SUB1, SUCLG2, SUCO, SULT1A1, SULT1A2, SULT1C2, SULT1E1, SULT2A1, SUOX, SUZ12, SYBU, SYNE1, SYNJ2, TACC3, TAGLN2, TARBP1, TAT, TBC1D16, TBCB, TBCE, TBXA2R, TCEAL9, TCIM, TDO2, TENM1, TES, TESC, TF, TFPI, TFR2, TFRC, TGFB1, THBS4, THOC2, THSD7A, THY1, TIAM1, TKFC, TKT, TM4SF1, TMED3, TMEM106C, TMEM45A, TMEM47, TMF1, TMPO, TMSB10, TNFRSF21, TOP2A, TOPBP1, TOX3, TP53BP2, TP53I3, TPD52L1, TPGS2, TPM1, TPM2, TPR, TPRKB, TPX2, TRAF5, TRIB1, TRIM22, TRIM28, TRIM33, TRIM66, TRIP13, TSC22D3, TSPAN8, TTC13, TTC38, TTC39A, TTK, TTLL4, TTPAL, TTR, TUBA1B, TUBA1C, TUBB, TUBB2A, TUBB3, TUBB4B, TUBG1, TUFT1, TUG1, TUT7, TXNIP, TXNRD1, TYMS, U2SURP, UBA2, UBAP2, UBAP2L, UBE2C, UBE2E1, UBE2Q1, UBE2S, UBR5, UCHL1, UCKL1, UGP2, UGT2B15, UGT2B28, UPB1, UPF3B, USP1, USP3, UTP18, VARS1, VCAN, VIL1, VIPR1, VPS13B, VPS45, VPS72, VSIG4, WASHC5, WSB2, XDH, YIPF3, YWHAB, YWHAZ, ZC3H13, ZCCHC24, ZFAND5, ZFP36, ZG16, ZGPAT, ZNF544, ZNF706, ZNF83, ZWINT, ZYX
